Paper: PMC9623531
Source: Rummagene, which extracts columns of genes from supplementary tables. Genes are given as human symbols even where the study used another organism, and not in the table's order.

Column: FEB4-12-2025-s002.doc-0-Gene_Symbol
Caption: (Fig. 2). The association between PSMB5 and the relevant genes is shown in Table **S1**  Table S1. The top 10 relevant genes of KIF15  Click here for additional data file
Genes (10): PRMT5, DAD1, IPO4, OXA1L, CCT7, C14orf119, CHD8, APEX1, NEDD8, NGDN

Column: FEB4-12-2025.nxml--Cell_type
Caption: The correlation between PSMB**5**  Association analysis between PSMB5 and immune cells markers base on TIMER and GEPIA databaseCorB cellCD79ACD8+ T cellCD8BDendritic cellNRP1CD1CNatural killer cellHLA‐DRAHLA‐DQB1HLA‐DPB1KIR2DS4KIR3DL3KIR3DL2KIR2DL4KIR2DL3KIR2DL1M1 macrophageIRF5NOS2M2 macrophageVSIG4CD163MonocyteCD86NeutrophilsITGAMCEACAM8T cell (general)CD3ECD2T cell exhaustionHAVCR2GZMBPDCD1TAMIL10CD68TfhIL21Th1STAT4STAT1IFNGIL13Th2STAT6STAT5ATh17IL17ATregCCR8TGFB1
Genes (36): KIR2DL4, STIM1, CEACAM8, KIR3DL2, KIR3DL3, CD8A, IL21, NOS2, KIR2DS4, ITGAM, STAT1, KIR2DL1, STAT6, CD8B, CCR8, VSIG4, GZMB, CD79A, STAT5A, CD3E, IRF5, IL17A, NRP1, CD163, IL10, CD86, TGFB1, IFNG, CD2, CD1C, CD68, KIR2DL3, IL13, HAVCR2, PDCD1, STAT4
